Paper: PMC6883636
Source: Rummagene, which extracts columns of genes from supplementary tables. Genes are given as human symbols even where the study used another organism, and not in the table's order.

Column: 13148_2019_769_MOESM2_ESM.csv--x
Caption: After microarray quality control and processing, 78**2**  Additional file 2. List of genes overlapping differentially methylated regions. List of the 92 genes overlapped by significant differentially methylated regions (DMRs)
Genes (83): ABI2, ADGRB3, ADORA1, AFAP1L1, AIMP1, AKT2, ARHGEF7, ARRB2, CAPN12, CETN3, CHD3, CLSTN3, CMKLR1, COPS4, CTNND2, DHX38, DIAPH2, DMKN, EFCAB7, FARSB, FBRSL1, FBXW11, FOXA1, FOXG1, FRMD4A, GALNT14, HHIP, ITGB3BP, KCNJ5, KCTD19, KLF7, LMO3, LRR1, LRRC36, LURAP1, MAP4K3, MEF2C, MEIS2, MMP2, MYH9, MYOM2, NADSYN1, PAG1, PAXX, PDE10A, PDE7A, PEX13, PHC3, PITHD1, PLS3, POLR1H, POMGNT1, PSMA3, PURG, PUS10, RIT1, RNF145, RNF150, RXRB, SDCCAG8, SH3BP1, SLC39A7, SLC6A12, SLC6A4, SOX2, SPRYD4, ST6GAL2, SYNGAP1, TAFA2, TBCK, TCP1, TGFBR2, THBS2, TMEM108, TPP1, TRPV2, TTC8, TXNIP, TXNL4B, WRN, ZFAND6, ZFC3H1, ZFPM1
